Paper: PMC3541103
Source: Rummagene, which extracts columns of genes from supplementary tables. Genes are given as human symbols even where the study used another organism, and not in the table's order.

Column: 1747-1028-7-24.nxml--Human_homolog; 1747-1028-7-24.pdf-3-Human_homolog
Caption: The size curves of budding yeast cultures are usually not normal distributions (Figure **1**)  Summary of cell size mutantsRPL36RFT1TLR5RPL36AL-ARHGEF3L13aKCNS2CTR9
Genes (7): ARHGEF3 CTR9 KCNS2 RFT1 RPL36 RPL36AL TLR5
